Paper: PMC11788441
Source: Rummagene, which extracts columns of genes from supplementary tables. Genes are given as human symbols even where the study used another organism, and not in the table's order.

Column: 41467_2025_56633_MOESM9_ESM.xlsx-Sheet1-Supplementary_data_7_Cluster_markers; 41467_2025_56633_MOESM9_ESM.xlsx-Sheet1-Unnamed_5; 41467_2025_56633_MOESM9_ESM.xlsx-Sheet1-Unnamed_10; 41467_2025_56633_MOESM9_ESM.xlsx-Sheet1-Unnamed_15; 41467_2025_56633_MOESM9_ESM.xlsx-Sheet1-Unnamed_20; and 1 more
Genes (1995): PTGS2, LRRC71, CCDC78, SLC25A21, CATSPERE, EFCAB6, CENPF, TSGA10, SCGB2B2, KCNN2, MT1H, JUN, GATA3, DAPP1, NLK, EYA2, FLRT1, CLXN, PAN3, DNAH8, KLHL30, CNTNAP2, KRT8, HLA-A, KLHL32, TNXB, DAPL1, EEF1A1, TRIM16, ARHGAP24, CXCL14, TMEM232, NR3C2, RHCE, TNRC6B, CLNK, CDKN2A, EXT1, ST3GAL6, DNAH10, SRPX2, SCGB2A2, STMN1, VNN1, PIP, GSTP1, UFC1, PROS1, CCDC181, DPF1, HSP90AB1, MSR1, DHRS9, SAMD12, CSMD1, HSPB1, ARK2C, NNMT, DNAH12, LDLRAD1, IL2RA, MT-ND1, RPLP1, CXCL1, VIM, TTLL9, SAA1, ULK4, CYGB, SLC14A2, DUSP18, PHACTR1, AKAP13, TMPRSS12, ABCA12, IFT27, DPCD, IFT56, MUC16, RNF103-CHMP3, CCDC190, KPNA2, NLRP1, NEK10, SLC38A4, WNT2B, FRMPD2, NRXN3, MPPED2, TM4SF1, TAGLN2, SPNS2, PKP1, STRA8, MUC4, PIP5K1B, NOSTRIN, PPP1R9A, SIPA1L3, PLEKHG7, PRKCE, TGIF2-RAB5IF, CFAP300, DNAI1, GALNT5, F3, ZNF503, THSD7A, MCC, PCCA, DYNLT5, SMYD3, MGST1, FAM107A, H2BC4, CXCR4, SGSM1, TBC1D32, CBY2, AQP7, KRT14, DRC9, MAML3, HSPA8, OR13A1, KDM4C, MB, LDHA, SRGAP1, CCDC40, ANKRD1, CLDN4, GP6, CFAP54, NLGN1, PRDX5, CCDC148, CIMIP1, HPN, CACNB2, ATP8A2, TMEM108, H1-5, CAPSL, CD226, EDN2, KCNH8, LRP1B, CBLB, RPL23, RUNX3, C4orf36, STMND1, BICC1, ANKRD37, DIP2C, VEGFD, MGST3, DNAI3, ATG7, SOX5, PTPRK, ANK3, RPL30, CCDC198, TNFRSF11B, FSTL4, CHCHD2, GPNMB, CLCA4, CLDN12, PLCL2, PITPNM2, MFAP5, CERKL, FGF13, CRABP2, NCALD, IGFBP7, KCNMA1, C2, PLK1, SAXO4, WDR44, CLASP1, PBK, DSC3, SLC7A9, XAGE2, AKR1B10, EREG, CRMP1, ZNRF2, PLAUR, DRC10, TTC21B, GAPDH, SPINK5, CAV2, RPS12, PPM1E, SIM2, CFAP43, INSL3, PKM, C6, OXTR, SERPINB7, KANSL1, TMSB10, DUSP5, CAPN14, CWH43, NDC80, ADH6, FARS2, SLC7A2, CFAP53, MID1, DIRAS2, MAP3K14, ARHGAP31, CCND1, BCL2, ARHGAP18, CD9, IFTAP, TUBA4B, AKAP14, ZBTB20, OMG, PABPC1, CDK1, CEMIP, MTMR8, RHEX, ABCA10, LGALS3, SYT14, CD14, RHAG, OXR1, HMGB2, DDTL, TCF7L1, DRC2, ANXA8, GAST, EVI5, SPOCK2, PRSS56, NUF2, AGBL2, GPC6, GJA4, STPG2, TCIM, CFAP95, PFN1, MARCHF4, CAMKMT, CA3, SPAG16, PRUNE2, B9D1, TAFA2, CFAP20DC, AKNAD1, INSIG1, CDCA8, BACH2, SCD, ZNF814, NDUFAF3, CCDC17, MYO1E, DYDC2, HABP2, CFAP74, SNCB, TET3, CC2D2A, DLEU7, SLC35F3, CFAP298-TCP10L, ASRGL1, PHEX, SNTB1, TMEM117, DYNC2H1, PARD3, PGR, RABGAP1L, TMEM100, ADGRF1, RPL31, CKAP2, DRC8, IGFBP5, TM4SF4, WNT4, RGS6, STC2, PLA2G2F, SPDYE1, FDPS, C3, TMPO, TACSTD2, SYT1, TANC2, PLEKHS1, C16orf95, EIF4G3, DNAH5, NLGN4X, METTL15, GRIA2, IFIT2, COL28A1, MRAP, S100A9, EFCAB12, TAGLN, DKK2, CSTPP1, CLMP, MROH9, SUPT3H, MORN2, CDKL4, BUB1, MYCBPAP, LRBA, PLEKHA5, DLGAP1, ACTR3C, SFN, KLF5, RALGAPA2, ARMCX4, GNA14, DEUP1, H2BC11, PPP1R42, STEAP4, CD55, IL17C, MEF2C, CCDC89, PLAC8L1, LRP2BP, PDE4D, CLIC5, CDH6, CALB1, CCN2, KLHL29, CSTA, GNLY, H3-3B, DCDC2B, CEP126, LGALS2, MAP1B, CCL2, MAP6, BANK1, H4C8, FOXO1, TPM4, KCND2, KIAA1217, WDR49, FN1, DOCK4, RPGR, ISG15, GIPR, SORL1, INPP4B, MUC12, SPA17, LAMB3, RIBC1, HDAC9, DNAAF6, BMPR1B, SF3B5, DNAJB13, TH, NFASC, WNT7A, FER1L6, ANKRD44, ERICH3, KLRD1, KIF26B, UST, SPEF1, BICD1, ATAD2, WFDC12, TF, JMJD1C, CXCL8, AKR7A2, H2AC19, TTC29, PSAT1, LEKR1, ENHO, SLC28A1, VTI1A, MCTP2, PEX5L, MORN5, KCNK9, ST6GALNAC5, NELL2, SLC6A6, FHAD1, PAG1, AURKB, ATP10B, CCDC171, COL18A1, COL10A1, CCDC34, NPAS3, FAM78B, CFAP52, LCN2, NT5DC4, STC1, POU3F1, CHURC1-FNTB, PAMR1, WDR17, LRRC36, PDZRN3, C8orf34, CAT, CIMIP2C, HYDIN, IQUB, RPS6, SCN11A, PRKCQ, ACVRL1, OCA2, SCAF8, NPTX1, TFF3, PALM2AKAP2, S100P, CCDC7, RHCG, NALF1, UBXN10, ETV6, AHNAK2, CA1, AKAP12, ANLN, PLA2G4A, TNFRSF12A, TIAM2, CEBPD, CIMIP2B, RPS8, LRRN1, EZH2, CFAP221, CXCL11, EIF4EBP1, AGPAT4, CD84, UBE2C, ADGRL3, ESR1, ZNF169, ASB14, RPS18, SAA2-SAA4, CACNB4, SLC4A8, RGS22, KIF11, PDE7B, SLC2A1, MC1R, SCART1, ODF2L, SCN5A, KIAA2012, DIRAS3, SPATA45, RAB30, IL1R1, ZPBP, MYO3B, CFAP144, CYP2W1, CCDC33, PLAAT3, EML5, RPL27A, GPR15LG, MT1G, KATNIP, CD37, EDN1, ROPN1L, ZCCHC12, ANGPT1, PCSK5, GRAMD1B, SLC26A5, PTTG1, HIGD1B, RBM44, LRGUK, TACR1, UTS2B, CIMAP1B, TEX46, CROCC, H2AC8, TIPE3, EGLN3, CIBAR2, SLCO5A1, CARMIL3, PERP, WDR7, CFAP100, CAPS2, DUSP6, OLFM4, AKAP6, DEFB1, PRKN, WFDC2, NEK5, PARD3B, ARMH4, SMTNL1, HMGN3, RPS27L, TOX, LYZ, CCDC74B, PODXL, SYT3, C5AR1, HHEX, ASPM, ERICH6, TPBGL, AURKA, ATXN1, MYB, HOATZ, RAPGEF5, RRH, SSB, DEPP1, ICAM1, ADAMTS7, WDR54, FOS, LIF, NDRG1, HNF4G, LKAAEAR1, IKZF2, SLC26A2, ENO4, TEX26, SAMD11, SGO2, KIAA1614, EMP1, NDP, BNIP3, TNFAIP3, CTSS, H1-4, CALM1, RBBP8, RORA, ERO1A, H4C4, SPDYE21, OSCP1, H2AX, CCDC194, SPOCK3, TENM4, FAM227A, RPL37A, UBB, MUC21, NUDC, CYP3A5, ADGRV1, KLF12, GPC5, PLAC1, PLCH1, FAM229B, PTGES3, BTBD9, FABP6, PDE3B, CHL1, MMP26, CSF3, SLPI, RPS29, CXorf58, DSCAML1, CKS1B, DOK6, LCA5L, MKI67, MAP2, ASAP1, TNFSF13B, FTL, FBLN1, UGT2B7, CD36, MUC20, SMC4, RPL8, A2M, STOX1, CCPG1, IK, DSG3, SCGB1D2, RGN, CCNA1, PCDH7, CHST6, CFAP96, CCDC3, AUTS2, MYLK3, RUVBL2, RASD1, MT-CYB, CSPP1, ATXN7L1, TTC23L, ADTRP, H1-0, TGFBR2, DACH1, TTC21A, SLC44A4, PLAC8, C22orf15, PTP4A1, H4C3, TNIP3, CROCC2, TIPE1, ZSCAN5A, NAV3, LMNTD1, PTGS1, BBOF1, LIPH, RHBDL3, SHROOM4, PHLPP1, C10orf53, STOX2, CDKL2, NFKBIA, SQLE, FGFBP1, MKX, CHAT, CALN1, SPDEF, CPNE9, ARMC12, TUBA1C, PLOD2, PPP1R2, EDDM13, TYW1B, IER2, DYNLL1, PTMA, KLK6, GON7, BRAF, GAN, SPX, LONRF2, S100G, BBS9, ENKUR, CA2, DENND1A, DIS3L2, IL33, LY6H, CDC42BPA, CCDC184, ODAD3, CKS2, LDLR, RBP2, CHRM3, POF1B, CD52, FAM216B, CHGA, PRSS1, NCKAP5, ZDHHC1, PIBF1, RPL32, RERE, LRRC31, INSYN2A, TVP23A, SYCP3, CFAP157, LEFTY1, LTB, C1orf87, C21orf58, CLDN3, CECR2, TBC1D10A, KIF2C, ACSL4, CXCL6, CLDN16, SPDYE2, CABCOCO1, MT1E, IL10RA, TTLL11, SFTA2, HUWE1, RFX7, CTXN1, SLC2A13, DZIP3, KLHL22, PCNA, ZFAT, RFX2, CFAP61, MSX1, ZFPM2, SPATA6, CDC20B, MASP2, E2F7, IMMP2L, PGBD5, DNAH11, ARHGAP26, CFAP161, SCGB3A1, AKR1C2, GRID2, DNAI4, HTR3B, ROBO2, TSPAN12, ALPG, SNED1, PTPDC1, ANGPTL1, ESCO2, SH3RF3, CYSTM1, ACRV1, DUOXA2, ZNF492, PIH1D2, MYLK, PLAU, NR6A1, SPP1, TSC22D1, EFNA5, RIN2, PHLDA1, SLC7A11, PTPRG, TRIM55, ANGPTL4, SHANK2, SAMD15, STK33, LRRC19, KLHL6, AOPEP, LURAP1, KRT6A, ADGRG3, MSI1, F5, LRRC34, SORBS2, MT-CO1, RBP4, PLXDC2, MFGE8, CADPS2, SLC4A4, VPS8, ADAMTS9, F2RL3, BLCAP, PTHLH, FYB2, ZNF664, ZNF469, PAEP, RIPK2, SLC47A2, ERLN, ADGB, ASTN2, MNS1, KCNN3, ADGRF4, C9orf153, RGCC, CPXCR1, MAL, UBAP1L, HECW1, GRIK1, UBE2E2, FBXL17, METTL24, CD69, KMT2C, ENO1, NFKBIZ, KCNJ16, RIMS2, WDR45, WNK4, IFT54, NEDD9, FBXL7, RGS2, GPX3, B2M, KIAA0319, UNC93A, IFITM10, ANAPC4, GADD45A, SLC35D2, KCNB1, TNFAIP2, MBD5, PHTF1, TNF, VCAN, SMIM18, MMP10, KSR1, KIF3A, SERPINA6, MAML2, TTLL6, CRACDL, FTH1, FRAS1, CKM, RPS23, MAP3K19, TMEM204, USP53, H1-2, FBXW7, SPATS2L, ANXA10, IQCJ-SCHIP1, TMEM212, NR5A2, CHN1, CREB5, SPMIP6, DSE, NCAPH, FGF21, UBASH3B, EFHC2, IFT43, GPR160, ANKMY1, TCN1, CCN5, TMEM101, SPDYE17, COL17A1, LAMA3, ANGPT2, PITPNC1, MGAT5, UBE2T, PGF, NQO1, SLC2A3, STOML3, TBC1D5, PCNX2, FREM1, PGK1, KMO, CPEB3, CLDN10, NTF3, GMNC, FGF12, NUCB2, CATSPERG, HES1, RAD51B, CPNE4, ANXA13, DPP6, FBXL2, DRC12, PALMD, WDPCP, CGNL1, PAK3, KLF2, TPI1, SCAMP5, CDC14A, FMN1, OSBPL10, ABL2, EXOC6B, CFAP97D2, VWA3A, LRRIQ1, MEP1A, UBE3D, PAX8, PLG, SHISA6, CD8B, ELMOD1, ZNF19, ZBED2, MT2A, MTCL1, FCMR, RIBC2, CFAP276, VPS13B, CP, GRIP2, RPTOR, ANKFN1, ADAMTSL1, CNN1, S100A1, BTG4, TIMP1, NAV2, SOX4, ERG, ARHGAP28, TRIM74, THSD7B, S100A14, SAMHD1, MT-ND2, CDC20, NBEA, IRF1, RAPGEF2, CST3, CFAP77, FANK1, SPATA18, RAB15, CFAP57, ARMC2, DPY30, HES6, COL1A2, NMUR2, RXFP1, EML6, ID4, CHI3L1, DTHD1, STX18, MUC5B, GPHN, HTR3A, PECAM1, BTG3, IL13RA2, SPDYE3, KRT5, C11orf16, TUBA1A, MTMR7, JPH2, PKP4, CUBN, KIF17, TTC28, DNAL1, SDK1, HES4, KLHDC1, RCAN1, CATSPERD, CFAP45, DDIT4L, PIGR, C2CD4A, SGCD, RUNDC3B, TOGARAM2, CDHR4, TUBA8, MARK1, SMCO2, CFAP70, DYNLT1, RESF1, CMTM2, TPT1, ADAMTS3, EFCAB8, CEP350, HS2ST1, ESRRG, CCNA2, TMEM170A, ESM1, TCF7, NTNG1, PLCD4, ACSBG2, LAX1, MT-CO3, NRP1, MDM2, CRISP3, DYNLT4, FRY, H1-8, EFCAB10, IL32, GRM5, KLK7, TSHZ2, C7orf57, TOP2A, PCYT1B, CLDN1, DRC3, TUB, AHNAK, GPRC5A, GAL, DUSP23, TXNIP, KANK1, ATF3, CFAP36, ITGAL, RGS9BP, CXCL3, XYLT1, ZSWIM6, TNRC6C, TDO2, DNAH7, PLCB1, S100A4, DNAAF11, SLC22A23, TEKT2, ESRRB, PLD5, FBXL13, CITED2, CKB, CCL5, MGLL, IFT22, AGR3, DYDC1, SLC35D4, KIF6, HSP90AA1, SHOC1, STAG3, CFAP126, CLDN9, CRYAB, MX1, GARIN2, APBB2, SLCO1B3-SLCO1B7, NOS1AP, AK8, TMEM132C, TRPV4, WFDC10B, NEK11, ARLN, SYNE2, CETN2, RUNX2, STAT4, NFAT5, PRKCA, PRKCH, AFG2A, TBC1D19, SLC5A2, PCSK1N, ABCB1, LY6D, CACNA1C, PRKD1, ERRFI1, TTLL5, CCDC62, SEC16B, CSTB, EFHB, PGCKA1, SLC34A2, ATG9B, GASK1A, SPINK13, RBFOX1, GABRP, FHIP1A, SHISA9, PGM5, GLIS3, MLF1, SERPINB3, KBTBD12, CD164L2, IFITM3, FSIP1, WDR38, MRTFA, FAM81B, MSLN, COL5A2, SAMD3, STXBP5, LRRC46, BCAS1, ITGA3, GLIS1, DPP4, PACRG, TUBAL3, STK31, ENOX1, NUCKS1, HHAT, C2orf92, GADD45B, HSPA2, SLC1A3, TBX15, RUVBL1, NAALADL2, PEAK1, TRIM29, G0S2, MYL6, ERBB4, NCAPG, EXOC4, MICU3, PF4V1, LRWD1, RBP5, DCDC1, PZP, PNPLA5, CALB2, DNM3, ARL15, TP63, OSBP2, SLC6A14, C12orf75, RCAN2, INVS, MACC1, ARMH1, TMPRSS5, ZNF438, TMSB4X, SYTL2, RPS2, SFMBT2, TMEM200A, PLA2G3, STAG1, ATP5IF1, SFTPD, FER, GREB1L, RSPH9, SERPINA1, LTF, FAM209A, HLA-B, SPIDR, H2BC5, ZMAT4, CFAP90, RANBP17, KRT18, DIAPH2, ARMC3, KIAA1328, TCF24, IL12RB2, SETBP1, STAR, UPP2, CDIN1, C11orf97, TRERF1, KIF3C, AKT3, RRAD, SCN4B, ALPK2, S100A8, MYH15, NWD1, QPCT, ANKAR, CPNE8, DNAI7, SOD2, KRT19, EBF1, SCIMP, BMPER, KRT23, IFIT3, PRICKLE1, CCNO, HBEGF, MT-CO2, B9D2, CCDC146, PTPRM, TMTC2, RPL18, FMN2, SATB2, IQCH, TMC5, VAV3, HIF3A, H1-3, EVA1C, CD59, PHLDB2, CCDC170, UBE2D2, PBX3, PRKCB, CFAP210, PPP1R14C, PTBP2, SELENOP, PTPN14, LARGE1, RBM14-RBM4, SNAP25, AK9, EFR3B, ARID1B, FNDC3B, RPS14, SEC14L1, TRPS1, CDKAL1, CFAP73, IFI27, IRAG2, CENPE, HRH1, RP1, SRI, WASL, TAGLN3, KCNE1, PREX2, CR1, EPHA6, CFAP58, MEIS1, SCEL, NTS, GDA, IDI1, ACKR2, PIWIL2, HCAR3, SLC5A1, CTPS2, SPATA6L, DERL3, ANKDD1B, TAGAP, ARHGEF3, NEGR1, LAMA2, SAXO2, FOXN4, RPL10, RARB, PSD3, CCDC187, TEKT4, UBXN11, ABCA4, AQP5, CFTR, PTPRR, RPL13, LRRC49, ALKAL2, METTL27, TCTN1, ATP9B, EGR1, SLC39A11, SERPINB1, CDHR3, H4C1, ALDH1A2, MYRFL, TEX22, AXDND1, FAM3D, KIF9, RAET1G, KYNU, TENM3, TFF1, SUFU, MCM7, SRD5A2, DNAH2, MT-ND4, C10orf67, SYCP2L, SPDYE2B, DIO2, C20orf96, ARHGAP44, TRIO, SPEF2, FOXJ1, AKAP9, COX6B2, GJB7, L3MBTL4, CCSER1, TEKT1, PROCR, SPACA9, XDH, CCDC74A, SYTL3, TDRD9, CRPPA, ANKRD2, CXCL10, DNALI1, IL1RN, SPDYE5, AGAP1, SMURF1, HLA-DRA, AQP3, DNAI2, LGALS1, CENPM, NBPF20, ALDH16A1, TMCC1, VWF, RHEBL1, RFX3, CDS1, CAPS, IL23R, ZNF407, GAB1, GLRX, LRRIQ4, PCP4L1, ANKUB1, MYH7B, TNFSF10, ANK2, HERC5, NLRC3, KLHDC7A, ZMYND10, MAP3K5, CFAP69, RSRC1, ADAM22, MAPRE3, SIK3, GSTA3, CFAP107, IFT57, RGS17, TSPAN11, DDIT4, OASL, CCNB1, LRMDA, FCER1G, S100A10, PRR29, CPLX2, ANKRD18B, CFAP47, CD74, H2AC6, NLRP10, PLCE1, SOSTDC1, CENPA, MRLN, ANXA2, CHST11, SH3BGRL3, SCG5, RSPH4A, ADIRF, ATAD2B, RSPH14, IFT81, SGIP1, DGKH, GPR137C, JARID2, NOS1, MAK, CLMN, MAP7D2, TFPI2, KLK10, PADI1, ZBBX, TYROBP, DNER, CCR7, MEGF11, LRRC73, SLC13A4, KPNA7, IL5RA, IQCK, IL1R2, MACF1, RPLP0, CRB1, FHIT, XKR6, PPP1R1C, TPM1, RPS20, SLCO3A1, HLA-G, TMEM190, MT-ATP6, ENDOG, LY6E, NCCRP1, GRIK2, DNAH9, TUBB4B, MARCHF10, MAGI1, INKA1, APOL1, FABP3, SPAG1, TPTE2, CAPN6, CCDC175, USP13, JAZF1, SEC14L2, IGSF10, TUBB, EDA, MAP3K15, ARPC3, RSAD2, NCOA7, ZNF559-ZNF177, PROM1, ODAD4, ACACB, SNTN, ANKRD36, NETO2, IFI6, PKD1L1, SLC51B, TMEM67, DYSF, RAPGEF4, TNFSF15, SLC8A1, KCTD16, CLEC4E, UPK2, DEPDC1, NPHP1, KCND3, CDKN3, FAAH2, LRRC23, ELMO1, SCFD2, AGR2, AGBL4, LAYN, ST8SIA1, TSPAN1, SPTBN1, HSPA5, RIIAD1, P2RY12, ENPEP, REV3L, SERPINB4, HSPH1, SEMA3B, RSPH1, ARL6, SPON1, ACTB, PIERCE1, SIDT1, SPARCL1, ISM1, SH3D19, MDK, GMFG, CRB2, XKR4, VWA8, DDX5, STX2, IMPG1, COL8A2, PRICKLE2, ACKR4, RPL11, SPATA4, PCED1B, CEP55, DIXDC1, RRM2, IDO1, MDH1B, HPGD, IFT88, ITPRID1, SPAG17, WWOX, SCGB2A1, CENPP, KRT16, REDIC1, SLIT2, TMEM178B, LGR5, H2AZ1, FNDC1, CFAP141, PHLDA2, QPRT, ENTPD1, PCM1, PRSS54, IGFBP2, CLEC6A, APBA1, ARL14, TFF2, ZNF782, SPAG8, SAXO1, DGKG, NFIA, COL21A1, CCL20, LRRC10B, DNAH14, NID2, NHSL1, DPYD, CNTN3, SELENOW, ANKRD30BL, GZMM, FAM110B, RND3, HMGA2, IER3, KRT13, LAMB4, TMEM40, CDKN1A, STARD13, PDE3A, COL25A1, ODAD2, ARHGAP29, SFRP2, IL4I1, SYNE1, ZSCAN1, TPD52, XKRX, PTX3, PATJ, SLC17A3, MAGI2, DUT, KALRN, MAF, RPS13, RPL7A, CLIC3, CASS4, CEACAM6, ERC1, TGM2, PLAAT4, CLEC19A, ACTG1, CHODL, SDC4, EHBP1, RPL13A, SFRP1, CAV1, PLAT, SLC10A7, TUBA1B, TNNT3, FRMD5, C6orf118, TRH, PPM1H, CDKN1C, PLPPR3, H2AZ2, PLPP3, CLN6, SUGCT, ITIH5, MAP1A, PAK5, PRSS2, SNX29, SLC2A14, PRIM2, HP, NCAM1, CACNA2D3, C16orf89, SAT1, RARRES2, MT-ND5, SLC6A12, CC2D2B, LRIG1, DUOX2, DOC2A, SLC5A10, UTRN, CORO2B, SPRR1B, STK32A, DNAH6, TREM1, MACROD2, VSTM5, TEX9, CCDC60, GJB4, NME7, DTNA, ARL3, SERPINI2, IL1B, TPK1, KRTAP2-3, DOCK10, NNAT, HHLA2, TXN, FAF1, PPP2R2C, FOXN3, PTCHD4, GCNT2, CDH23, CXCL2, CHI3L2, ID2, DLEC1, TEX52, ELF3, CEP112, CSGALNACT1, CUX2, UNC13C, PNMA8C, HNRNPA2B1, SBSN, LY86, FBXW12, NME9, NF1, DRC1, DNAAF1, TRAPPC9, WDFY3, NRG1, CCN1, SMIM41, CXCL5, BHMT2, EFHC1, MYRIP, SSH2, UNC79, EZR, MASP1, KSR2, TBCK, CFAP251, S100A2, ADGRL4, SPDYA, SLFNL1, FCGBP, NRIP3, DMKN, ZNF385D, FTO, CLTCL1, ZSWIM5, GARNL3, TTLL7, NPIPB12, AK7, SLC22A1, CFAP299, SCUBE3, ANKRD36C, H2BC8, PTPN20, CST6, PLK4, CNTN5, FGF14, AREG, LRRC4, H2BC12, CLU, RAMP1, RPLP2, SOBP, PKHD1L1, CIMAP3, ST8SIA6, RPS3, RUSC2, ERICH2, C6orf15, LDLRAD4, MINAR1, CATIP, CD38, MS4A8, TLCD4-RWDD3, ABCA13, SLC22A17, TMCC3, RPL5, EXOSC7, MEI1, ZNF235, DISC1, ZNF440, MICAL2, CCDC30, NEURL3, GPR39, ATP12A, APOBEC4, DGAT2, ZSCAN31, TBC1D24, NFATC2, RBMS3, CFAP46, COXFA4L3, SDK2, CKAP2L, NME5, AKAP19, SCGB1D4, SLC38A8, DOCK5, CDK5R1, TNIK, EYA1, TPX2, FILIP1L, BNC2, UBE2S, DKK1, IFITM2, SLC30A10, DLGAP5, EYS, IFT172, PIERCE2, CD70, PDZK1IP1, ZFAND3, IL1A, SOX17, EMILIN3, BIRC3, YIPF7, MCM3, HOPX, ABLIM3, ZHX2, TK1, CFAP263, RABL2A, CEP128, CIB1, ADCY9, RPL12, PPIL6, VWA3B, SPNS3, SLC9C2, THBS1, FGF1, IL11, S100A6, THSD4, RAB42, HMGCR, ANO3, PPP1R12B, KCNIP4, COL4A6, BTLA, WEE2, HAGHL, ECT2L, ANKRD66, RIC3, THBD, ADAMTS1, TPPP3, MAPK8IP2, CCL7, DYNLRB2, RIPOR3, CNTNAP3B, CDK14, MEIG1, SST, M1AP, TRIB3, THRB, LAPTM5, RPS5, GDF15, TYMS, STXBP4, FGF2, NUPR1, EPM2A, ALDH3A1, DZIP1L, NEK2, ENPP3, ANXA1, IFIT1, SOX6, EHF, PTPRD, CCL28, CD24, FAM162A, KIAA0825, ALMS1, COBL, WFDC1, STAC, RPS19, MMP7, CCDC138, PI3, PI16, EPHB1, CA12, ITGB8, SERPINF1, NPC2, TASP1, CENPK, SPATA17, DMGDH, PLB1, COP1, CNR2, CA9, GAB2, CTSB, MED12L, PRR15, CACNA2D1, H1-1, S100A11, IGFBP3, DMRTA2, KRT17, PLK2, CYP1B1, DNAH3, CHST9, CNIH2, MB21D2, ALPP, CRACD, TLE4, H1-10, KRT7, NCR3LG1, HMMR, SERPINE1, NOX5, CNTRL, SRPK3, SLC14A1, GRIP1, FBXO32, APOLD1

Column: 41467_2025_56633_MOESM16_ESM.xlsx-Figs1b_s1f_s1g-Fig_s1f
Genes (200): FBN2, ID2, FSTL1, BMP1, COL1A1, MATN2, SNAI2, PDGFRB, CXCL6, ITGA2, TGFBI, SGCG, COL16A1, ELN, CALD1, DKK1, PFN2, TPM1, QSOX1, CXCL8, SERPINE2, ADAM12, FOXC2, HTRA1, PCOLCE2, GADD45B, CAPG, PCOLCE, MYLK, TNFRSF12A, EMP3, BASP1, MMP3, NOTCH2, EFEMP2, CXCL12, NT5E, MAGEE1, SERPINE1, MCM7, PRSS2, CDH11, TAGLN, LGALS1, LUM, PTX3, PMEPA1, SGCB, TPM4, IL6, WNT5A, INHBA, COL5A1, TIMP1, MYL9, CCN1, CCN2, GPX7, COLGALT1, LOXL2, FSTL3, CADM1, GJA1, PTHLH, FERMT2, SDC4, DPYSL3, NTM, GREM1, FBLN1, LAMC2, PLOD3, GAS1, CD59, RGS4, FBLN5, ECM1, LAMA1, POSTN, LAMA3, P3H1, COL4A1, VCAN, LRP1, VIM, ACTA2, PLOD1, SPARC, COL12A1, COL6A3, CD44, SFRP4, FAP, MXRA5, CTHRC1, LAMC1, PMP22, PLOD2, THBS1, TGM2, LOXL1, LOX, TFPI2, ITGA5, CAP2, ITGB3, RHOB, SCG2, SERPINH1, FUCA1, WIPF1, TGFBR3, MEST, VCAM1, AREG, FAS, SLIT2, IGFBP4, TNFRSF11B, MMP1, CALU, DST, PRRX1, FBN1, MFAP5, GEM, COMP, PDLIM4, JUN, COL3A1, ABI3BP, TPM2, GPC1, FBLN2, FGF2, TGFB1, IGFBP3, THBS2, CXCL1, APLP1, SPP1, FMOD, NNMT, DCN, SPOCK1, MMP14, DAB2, ITGB1, LRRC15, FN1, OXTR, ITGB5, NID2, COPA, COL5A2, ITGAV, COL5A3, SDC1, BGN, TNC, SGCD, SLIT3, ANPEP, COL8A2, COL7A1, IL32, BDNF, MATN3, PVR, COL4A2, SAT1, SNTB1, VEGFA, VEGFC, THY1, MMP2, COL1A2, EDIL3, COL11A1, CDH6, TIMP3, FZD8, ECM2, MGP, FLNA, PPIB, SFRP1, GLIPR1, ENO2, GADD45A, MSX1, LAMA2, COL6A2, IL15, TNFAIP3, SLC6A8, CDH2, PLAUR, CRLF1, IGFBP2

Column: 41467_2025_56633_MOESM16_ESM.xlsx-Figs1b_s1f_s1g-Fig_s1g
Genes (36): OLR1, PF4, KCNJ8, CXCL6, COL5A2, THBD, VAV2, ITGAV, APOH, VTN, PTK2, FSTL1, S100A4, JAG2, TIMP1, NRP1, TNFRSF21, LUM, PRG2, JAG1, SPP1, VEGFA, COL3A1, LRPAP1, CCND2, VCAN, PGLYRP1, STC1, FGFR1, SERPINA5, SLCO2A1, PDGFA, APP, POSTN, MSX1, LPL

Column: 41467_2025_56633_MOESM16_ESM.xlsx-Fig5e-Fig_5E
Genes (521): RNF111, NNAT, DAPK1, THBS1, RASAL2, MME, MARVELD1, LATS2, SASH1, TCF4, CITED2, NDN, AIP, FOXP1, AXIN2, ZFP82, TSC1, SAFB2, TOPORS, HACD4, SUFU, EPHB6, ANXA7, EPB41L3, DIRAS1, PDS5B, PRKN, PACRG, PLCE1, ARHGAP29, RASSF5, TET2, ING5, FOXO4, PCDH9, ZHX2, ZBTB18, RND3, LHX6, SIK1, FAT1, MYH9, CBFA2T3, DPH1, PTGDR, ZDHHC2, SH2B3, PHLPP1, SIRT1, MINDY3, PTPN13, KL, PROX1, ITGAV, SRPX, CBL, NEDD4, ZNF185, FHL1, SIRT4, SH3GLB1, LEFTY2, RB1CC1, SOX15, AZGP1, DUSP5, VIM, IGFBP3, PPM1A, ABCG2, PRKAA1, CUX1, BMPR1A, BCL6B, BTG3, TIMP3, SFRP4, PLCD1, TCHP, CAT, PTEN, TGFB1, PDGFRL, MOB1B, CHST10, PRDM1, HOPX, TGFBR3, THSD1, DCUN1D3, DACT1, PEG3, TOM1L2, GATA5, PRDM11, GJA1, IL17RD, SPTBN1, RTN4, PLK5, MAX, UBIAD1, DIRAS3, CTCF, PRDM5, CADM2, PDCD4, BRINP1, ATF3, NOTCH2, LOX, ITGA7, MNT, PPM1L, MTSS1, CLDN1, DNAJB4, CAVIN3, HPGD, CCNDBP1, CMTM3, GRIN2A, ITGB1, PRDM2, BMP4, ROBO1, CREM, PRKCE, PYHIN1, TSPAN32, APC, PCDH8, PBRM1, DLK1, PAEP, NOP53, KLF10, EDNRB, SMARCA2, SETD2, GREM1, ABI2, DAB2, KRIT1, MARCKS, MADD, UIMC1, CSRNP1, AGTR1, SCGB3A1, TCEAL7, RCHY1, BMAL1, ERF, BMP2, SOCS1, PTPN11, CDKN1C, PAWR, ZFP36L2, RHOBTB2, NDRG2, CHD5, ARL6IP5, UBE4B, UVRAG, RBM5, WDR48, TMEFF1, EDA2R, CLU, DKK3, RACK1, RB1, VSNL1, DENND2B, IRAG2, THBD, DAB2IP, NPM1, ARMC5, RNF144A, PLAAT3, CXCL12, KANK1, AJAP1, PPP2R2C, FABP3, CUL5, RHOB, LRRC3B, UBE2QL1, THRA, MAP2K4, DPP4, LITAF, WDR11, FBXO32, UNC5C, SYNPO2, CDK6, NINJ1, ST13, PLA2G2A, GPC3, GLI1, SPARC, ZNF382, LIFR, EHD3, MUS81, ZBTB16, IRF8, IGFBP4, PRKCB, PPP3CC, CYLD, SEMA3B, ZFP36, AHRR, EXT2, WWOX, PIAS1, RBMX, SLIT2, WFDC1, CHD1, RHOA, GAS1, INPP4B, CDH13, CTDSPL, HECA, FLNA, EXTL3, ILK, CEBPD, ZC3H10, TRIM13, TCF7L2, PGRMC2, CDO1, MLH1, RASL10B, NR2C2, EXTL2, PLAGL1, ARHGEF12, EYA4, ETS2, PHC3, NUMB, PDLIM4, NKX3-1, PTCH2, SIAH1, CNN1, LIMA1, KIF7, TWIST2, TGFBR2, NR4A1, HTRA1, SCUBE2, KLF6, DMD, CDKN2C, DUSP26, DIDO1, PLEKHO1, RPL5, EIF3F, FAS, CRIPTO, FBXW7, ADPRH, HACE1, YAP1, SPOP, CTNNA3, RASSF1, RASL11A, EZH1, AKAP12, FLT3, PCDH17, ACVR1C, RASSF3, EEF1A1, TNFSF12, FYRD1, FOXO3, TTF1, INTS6, IRAG1, BEX2, PIWIL2, SP100, ACHE, TRIM32, PLA2R1, EGLN1, TSLP, ZNF366, RPS6KA6, DUSP22, STARD13, AFAP1L2, TUSC1, GADD45A, TRIM3, SMYD4, CDKN1B, DDR2, RNF180, EPHB4, YPEL3, THRB, NFKB1, CTNND1, MCPH1, RPL10, PGR, TRIM35, PKNOX1, GSN, RARB, PAIP2, LSAMP, PLD1, CIC, EMP1, ADAMTS8, DCN, RECK, FLCN, SSBP2, LRRC4, SPARCL1, TAGLN, GSDME, VWA5A, PPP2R5C, PPP2CB, CMTM5, IGFBP5, DUSP1, IKZF1, CSNK1A1, IRF4, NEURL1, TANK, CYGB, NCOA4, FOXO1, PTPRC, CREBBP, IFT88, STAT5A, TSC22D1, IGF1, RBP1, IGFBP7, NUPR1, CCN2, LLGL1, WNT5A, ESR1, ERRFI1, SMAD4, BHLHE41, EGR2, AHNAK, ZMYND11, CDH5, EXTL1, ITGB3, PCDH10, IFI16, FBXL13, GBP1, PLXNC1, DDX3X, NOTCH1, MTUS1, TNFAIP3, SFRP1, UNC5D, CAMK2N1, BNIP3L, SALL2, SMCHD1, ATMIN, MAPK9, GADD45G, CDH17, KDM8, ALDH1A2, L3MBTL4, LXN, PRICKLE1, RBL2, CDH11, FBXO31, RAB7A, KDM6A, ZBTB4, COPS2, EGR1, PER2, LRP1B, ADAMTS9, PRKAA2, CADM3, ID4, MXI1, PAFAH1B1, NF1, PRDM4, DLC1, ASCL1, FBLN1, PTPRD, PTPN1, GLIPR1, RASSF2, MCC, NR4A3, ZNF292, CD44, HIC1, VEZT, PCDHGC3, ATM, PKD1, SIRT2, RPS6KA2, HBP1, GADD45B, OPCML, SHISA3, PLK2, KAT5, ECRG4, MAP3K4, ZYX, HTRA3, RASSF8, RANBP9, NDRG4, SDHD, ADARB1, GGNBP2, RNH1, RAP1A, BIN1, BTG2, EPHA3, UNC5A, LRIG3, USP12, EBF3, ARB2A, USP33, PRKAR1A, WT1, SMAD2, CDH4, NFATC2, UFL1, ITGA5, PPARA, CCDC136, RBMS3, CAV1, CSMD1, DDB2, FOXL2, RNASEL, MLH3, NUAK1, DAPK3, ROR2, SOX7, NRF1, BMPR2, HIVEP1, NGFR, RPRM, SAMD9L, NTRK3, EPAS1, PTCH1, PHLPP2, SYNM, KMT2C, MAP3K8, KDM3B, RPL11, TXNIP, SHPRH, CIZ1, ING3, FAT4, MAPK10, DICER1, UHRF2, PEA15, NFATC1, KLF4, LATS1, PPARG, KIF1B, SPRY2, FRS3, SFRP5, NAPEPLD, HSPB7, CREB3L1, PTPRT, DMTF1

Column: 41467_2025_56633_MOESM16_ESM.xlsx-Fig5e-Unnamed_1
Genes (924): OR52J3, PPP2R1A, IQCE, TRIM11, TMTC4, NRGN, TNFRSF19, GATA2, PLPP6, BIRC2, RPL39, PKP3, TSLIG3C, ACTR1B, SPRR2G, SLC47A1, GALT, GLP1R, OOSP2, RP1L1, CGB7, LOC728392, BTBD17, OR6C65, SLC9A6, TDRKH, CHTF18, SMO, MON1B, NSUN5, CCDC179, HNF1B, STAM, BNIP2, APOBEC2, PLPPR2, PLEKHG3, ZCCHC17, ZNF75D, CELF4, SF3B1, MCUR1, RYBP, S100A7A, NXNL1, BATF2, RNF223, TMEM61, GJD4, HLA-DMB, RALY, MYOD1, ANTKMT, TRA2B, AURKB, ZNF746, FKBP15, ANKRD28, RETREG3, TARM1, TXNDC12, SZT2, CHCHD7, GCNT1, OR2AK2, TRPM5, DESI1, FADS6, LCN8, LRRN4, GALNT12, OLFM1, TPRX1, GGTLC2, AREL1, SH3TC1, KRTAP20-2, AUP1, DEPDC1B, YTHDC2, ABRAXAS1, BICRA, NFYC, UROC1, ITGB6, LCMT2, CYFIP1, PTGER3, LCE4A, GALNT9, ABCC4, XIRP2, KCNA6, PPID, LY9, MINK1, NDUFAF3, DLX6, MTCL1, FIBP, TMEM175, RBM18, TMX4, WAC, ZFAND1, RHBDL2, NID2, YWHAB, NR3C1, CCDC25, GAMT, ZFPM2, DCDC2, PRSS50, APOLD1, SYT6, CC2D2A, CALCOCO2, BCAT1, CNOT10, ARSK, XIAP, LRRC38, NGB, SRC, CCKBR, ZRANB2, UBXN7, EFNA1, NDUFB9, NDUFAF7, FGF3, SLC2A13, STMN3, TULP2, NXF1, CCNP, NBPF9, RCC2, TMEM95, QTGAL, BCL2L12, ZNF514, ETV2, SERPINC1, H3C13, IL18RAP, AADAC, SPMIP5, C5orf52, PLCG1, PACS2, ARMCX1, DHDH, STING1, OR4C13, FDX2, AGMO, ITGB1BP2, BCL7C, CENPU, COX6B2, TCAF1, PGBD2, UBE2M, ZFAND3, CXADR, SREK1, ERMARD, TSPAN7, STRN4, ARHGEF17, ACSL5, OR2G2, MB, FGD3, PTMS, INTS8, ISLR2, ACVR1C, SHISAL1, CSDC2, AQP4, TOP1MT, SIRPB1, WNT10A, PPAN, BTBD7, DBH, OR8A1, PLA2G3, CDKN1C, NTNG1, TMED3, PTPA, PSMB7, VLDLR, ABCA4, EMILIN2, OR4C45, SPRR2E, RAB11FIP4, TMEM17, RAPGEF3, ABCG1, MVD, HAP1, PIM3, NDUFA3, ZDHHC17, GABRA2, ATG12, KLK5, CCL24, PVRIG, TBC1D22A, SLC6A19, LRRC24, TAGLN3, MMP21, TBX4, OR10H3, NOD2, CHRND, DDX1, KRTAP5-10, PRMT6, COA4, TET1, SPTBN5, ANKZF1, OTOA, SAMD4B, CEP41, CPB2, LGALS9C, TXLNA, BSN, RERE, NCOA7, CTNS, GABPA, SLC60A2, THBS3, SVOP, CDC42EP4, AK7, ZBTB9, IL4, ZNF548, ASH2L, PPP1R17, SPARCL1, RAD51AP2, C20orf173, ACTA2, HEBP1, FOXA3, SNIP1, ATL2, OR13A1, CPA5, TRIM34, SPP1, FGL2, KIF20A, IL20, AFF4, PDS5A, OPTC, ZBED8, SORCS3, RGS9, MYO3B, RAB14, WFDC11, KLRG1, HLF, MAST4, PELI2, TEX15, ANKRD35, PSMB11, KRTAP1-1, MTMR11, PTPRH, ZNF248, AQP6, ZNF593, ZFP90, ADGRB2, SLC23A3, CLEC4C, MGAT2, FZD6, SH3RF3, TMEM123, SLC2A6, BLMH, CCDC22, NEK5, IFT56, DTNB, UNC45A, MIX23, TOMM20, LCE6A, KCNJ3, C1QL4, PRAMEF15, GAGE12J, PTGER1, NOL7, TMED2, ASPH, TGIF2LY, KRTAP6-2, URGCP, UMPS, LRRFIP1, CXXC4, AKAP7, LAGE3, BSDC1, IL9, BCS1L, VPS37D, WNT7B, PRR5, ADAMTS7, OTUD1, WDR53, SLC30A1, LRSAM1, RBM19, OR10T2, AGTR1, KRT2, CIPC, CKS2, BEST4, GABRA5, LRFN4, CTAGE6, ITPRIPL2, SUSD6, IL36R, DPP3, OBP2B, YBEY, FBXO31, ASB6, NFS1, TENT5C, KRTAP21-1, AOC2, CTNNA1, SHROOM3, UBP1, SLC22A2, ZNF560, EPHB4, OR4F15, EIF2S1, CEP89, PSMC2, SDC1, CYP2J2, MAPK4, CLN3, RHEB, CNTNAP5, GLYCTK, PVALB, DDX19A, NPTX2, FPR2, POSTN, STUM, TRIM16, NBPF3, MAGOHB, RTL8B, RNF224, POLRMT, TP53I13, FUCA2, KRT38, ST3GAL2, RPL9, UBC, ODAD4, BMP1, LEMD3, EIF3K, CDCA3, NAALAD2, FGFBP2, BIRC5, ARRB2, PCDHB8, RPA3, GRHL3, OCEL1, RINT1, COMT, SLC35E1, FTCD, FDXACB1, PRDM6, TMEM52B, ALOX15, MINAR2, GLG1, OSBPL8, EBF2, CRYBB3, MTRES1, DAG1, GRIN1, RAET1G, CENPM, SCNM1, FAXC, AMDHD1, SMARCB1, LRRK2, PERP, DMAC2L, HPS5, MEA1, MYH13, TINF2, INHBC, RAET1L, DBN1, FAM171A2, ADRA2B, SRSF4, KRTAP10-2, DLGAP4, TMED9, CLPS, PYGL, PSCA, MYO18A, SLC14A2, ANKRD45, PLA2G2A, WDR7, EHBP1L1, NOP14, LETMD1, ULK2, NT5C, BOD1L1, FAM13C, COMMD10, LAMA4, ANKDD1A, TBX10, ZNF586, EIF3A, RERG, TUSC3, NDUFAF6, ZNF714, ZNF57, SPACA7, ANAPC4, CYP2D6, PRELID1, PKLR, PROZ, PPP1R26, SLC25A5, PATL1, GATD1, CRACR2A, KRABD3, CFAP126, ARID3B, TAL2, COL8A2, SKAP1, TAC4, GEMIN5, MRPL40, PDE9A, RABGEF1, PTPN7, HP1BP3, SMC1B, MRPS2, DCLRE1C, PDCD5, VAC14, LIMS1, QDPR, ZNF626, FBXO28, RNF4, ZNF544, PFKFB2, PAK5, ATP2B1, GDPD1, OR51S1, TUBB6, KCNK10, PLEKHD1, NDUFB4, BCAN, ARL4A, MXRA8, MANEAL, BACE2, GTF2H2C_2, H2AC11, HS3ST3B1, DMP1, LIPC, CADM2, KCTD20, VOPP1, CPLX1, DHX37, CMTM4, TSHZ3, TSHZ2, UBE2I, TLNRD1, CALML6, BUB3, KCNJ15, ISY1-RAB43, XCL2, PIWIL3, TNFRSF18, RBM17, SRA1, DNASE1L3, METTL22, G3BP2, THY1, RPL23, KMT5C, TIMP1, GH1, AKT1S1, GARIN1B, RPS6, GANC, NUDT2, TCAIM, SYTL3, HOXA9, GRM3, IMPG2, SGO2, PRKAA1, GATC, WDR17, GPR101, IRF6, ASB16, GEMIN2, GLA, GPR151, NUSAP1, ICMT, SNRPA, TPX2, NUCKS1, BCL2L1, MFRP, COMMD3-BMI1, SYPL2, PGRMC1, PAFAH1B3, STARD8, RNF220, AMBN, MGAT4B, TCHHL1, RBP7, MEF2D, TNNI3, LIMS3, SAMD10, WDR90, NFIC, ITPKA, MAP3K8, ACKR5, PDHA2, TSPYL1, TMEM167B, CLDN11, PPP1R12A, OVCH1, TRAPPC1, HIGD1A, DIRAS3, PURB, PTH2, KLHL4, OR51A2, UCP1, KIF3A, HOXB7, ATF4, RFX8, WTIP, PRAME, NUDT19, IGLL5, PRR12, MRI1, NKX2-1, PRPH2, CCDC154, FANCB, C11orf21, CDK3, ABCC10, LCMT1, STOML1, FAM81A, NUTM2A, ARL17B, TAF1A, PGAP3, UXT, SYT14, CRABP2, ELAVL4, ULBP3, TMED1, ANO5, PPRC1, RNASEL, TMEM220, WBP2NL, TMEM54, KRABD1, COL9A3, VAV2, NXPH4, NTS, STK31, MAGED1, DPY19L1, RIOK1, KCNA10, ATP6V0A1, TTLL3, SCIMP, SLC9D1, HOXD10, TIPARP, LMTK3, TRAPPC5, GSTM4, OR52K2, BSX, CSAG1, RAB1B, CNOT8, KIAA0319, PUM3, SMDT1, UNCX, ZDHHC20, SLC29A1, OTOS, CLEC1A, PRLR, PANX1, PDCL3, ELAC2, PLAGL2, ADCY1, TST, TREH, HOXD3, KLRK1, FAM76B, ZMIZ2, ZWILCH, STAB2, OR1G1, PEBP1, ARIH2, TMEM233, UBR7, CLDN2, PRL, TDRD6, AGO2, ZNF414, NPIPA5, GMFG, ITGAV, CISD3, IFI35, USE1, GATA5, CENPS-CORT, COX18, CHST15, FAM78A, DBR1, TGM1, BOLL, CLCN5, DNAJA3, TAF8, ERCC6, THSD4, ZNRF2, BRD8, PRTG, ST8SIA6, CZIB, STX3, A4GNT, CMTM6, ALDH2, USP4, NCOA6, RAB5C, STK35, FXYD1, BOC, CCN1, PPP1R35, OLFM4, CHRNA9, CDH26, HAPSTR1, FIGLA, OR51A4, PELI1, NAA30, DERA, CLSPN, RAC1, PRDX1, OASL, ABCB8, TMEM230, TIGD6, FDPS, PFN3, SIK1, ANKRD18B, TPRA1, BMP7, WASHC1, SASH3, ARMCX3, B3GLCT, CAPN3, ARK2C, OGA, KCNE5, ECSCR, NBEA, TNP1, TMEM120B, CHRNA3, AMMECR1L, PTPN23, GPR176, TSC2, DHRS4L2, TANGO6, SMC3, ACR, SLC35E4, ZNF304, SMR3A, GSDMD, SPINT4, OPRD1, H2AP, DRAP1, OR6F1, EIF3E, FAM120C, PAX6, RSPH4A, PPAT, SLC1A2, NAPRT, DNAJC30, CHRNG, ICAM1, NECTIN3, FBXO47, SMC2, SHE, AGA, FBN3, NPB, CST9, DCLRE1A, CAPN15, REPIN1, VPS41, PPIL3, TNN, MICU2, EXOG, CD68, ARL9, FABP6, RABL2B, DNMBP, FOLR1, ANKDD1B, NINL, POLR2G, SH3KBP1, CCT8, FAM229B, CDKL3, RADIL, ZNF578, CNTNAP2, CHRD, ARMC1, MTRFR, ATP13A4, ZNF836, PCDHGA6, NAGK, KLC1, PCDHGC4, SOCS6, HDAC1, CPA6, PRSS55, UNC13D, FGF8, AARD, INSYN1, FEV, OSER1, SLC22A12, CRADD, SAR1A, ATP9B, PTPN11, LIG1, TOMM7, ARL10, SAYSD1, SF3B4, OPRL1, CMTM3, TEDC2, KLF10, OR10G2, TRIM49D1, IGFBP6, FMOD, TMPRSS11B, ITPR1, TRAPPC4, TRIM2, PTPN22, BAHCC1, CENPT, NEXN, TMC8, THAP11, UBE2A, FAM193A, UQCC2, ANKRD66, ARMC6, AMZ1, WDSUB1, GFRA1, NAP1L5, FEZ1, CUTA, WNT6, C9orf153, SLC25A33, PDCD1, LCN6, AGMAT, MAPK1IP1L, NGRN, NDUFB8, DMAC2, JOSD2, FAM25A, ORC6, NEU3, TMEM117, H3C6, CDT1, USP17L15, TSR2, OR10J5, ADGRL2, LAT, COL4A1, TMEM273, KRTAP5-7, DCSTAMP, CHMP4A, POLR1D, DNAJB8, MLLT1, PI16, POU3F4, MOGAT3, TAF2, OXER1

Column: 41467_2025_56633_MOESM16_ESM.xlsx-Fig5e-Unnamed_2
Genes (18): CDKN1C, CADM2, PTPN11, SIK1, MAP3K8, PLA2G2A, SPARCL1, DIRAS3, ITGAV, GATA5, RNASEL, AGTR1, PRKAA1, KLF10, ACVR1C, CMTM3, FBXO31, EPHB4
